Paper: PMC13741784
Source: Rummagene, which extracts columns of genes from supplementary tables. Genes are given as human symbols even where the study used another organism, and not in the table's order.

Column: v1.xml-Table_1-Genes
Genes (5): ACAN, CAT, GAPDH, GPX4, SOD1
